Paper: PMC8564099
Source: Rummagene, which extracts columns of genes from supplementary tables. Genes are given as human symbols even where the study used another organism, and not in the table's order.

Column: FEB4-11-3032.nxml--Gene_name
Caption: control and CBT‐treated HCT116 cells. Compared to the control, 421 genes were upregulated and **3**  Differential expressed genes in CBT‐treated HCT116 cellsRYBPNSDHLZNF821MIR31HGPITX2SLC25A25
Genes (42): CXCL2 CXCL8 LOC102724594 CDKN1A H2AC15 JUNB ARRDC3 H2BC18 CCL26 ZNF296 H2BC5 H2BC21 NFKBIA NR1D1 CXCL3 ATF3 BHLHE41 H2BC11 SERPINE1 SNAI1 TNFAIP3 H1-2 CPA4 H2BC17 H2BC12 H2AC18 GAST CCN2 DHRS2 PLK2 SMIM11 CCN1 ZC3H12A H2BC26 H2AC19 HBA1 CXCL1 WFDC2 AQP3 FAM25A RGS16 FOS

Column: FEB4-11-3032.nxml--Unnamed_1
Caption: control and CBT‐treated HCT116 cells. Compared to the control, 421 genes were upregulated and **3**  Differential expressed genes in CBT‐treated HCT116 cellsRYBPNSDHLZNF821MIR31HGPITX2SLC25A25
Genes (41): ADM TUBB2B THBS1 UPK3B PDE6G EGR2 H4C5 JUN TENT5B EGR3 IFIT2 SIK1 NOCT ACTA1 S100A5 SNAI2 GPR3 DYNLT2 TUBA1A NR4A3 KHDC1L TP53I3 TUBB6 H3C4 GADD45G SFN CD14 ACHE TUBB2A EGR1 BIRC3 S100A7 GADD45B TUBA4A BTG2 GALNT5 RRAD DDX39A RASL11A MAGEA2B GADD45A

Column: FEB4-11-3032.nxml--Unnamed_2
Caption: control and CBT‐treated HCT116 cells. Compared to the control, 421 genes were upregulated and **3**  Differential expressed genes in CBT‐treated HCT116 cellsRYBPNSDHLZNF821MIR31HGPITX2SLC25A25
Genes (44): H2AC17 MOBP CA2 NUAK2 CDC20 TRIAP1 ARL14 RPL21 ZNF703 HBA2 ALPP RIPK4 LIN28A KLF10 RND3 TRIM29 NR4A1 ZNF79 PRDM1 DUSP1 S100A3 EID3 MED26 CD83 MAP2K3 SERPINB5 H2AC13 HES1 KLK5 ODC1 FGFBP1 DLX2 H2AC25 CSRNP1 SRRT ARC VHLL BHLHE40 NGFR SERPINB2 CCL20 VGF IER2 GAL

Column: FEB4-11-3032.nxml--Unnamed_3
Caption: control and CBT‐treated HCT116 cells. Compared to the control, 421 genes were upregulated and **3**  Differential expressed genes in CBT‐treated HCT116 cellsRYBPNSDHLZNF821MIR31HGPITX2SLC25A25
Genes (39): EIF3C TNFRSF10C H4C11 HMOX1 CYP1A1 H2AC6 DCAF4L1 NFKBIE FOSB CEACAM1 MSX2 GPR87 ALYREF LGALS7 MAFF SRSF2 RBBP6 PDLIM2 DUSP14 KRT15 PEX39 PNP H4C12 ALPG PPM1D GPRC5D KLF11 S100A10 TAGLN3 PTAFR PDRG1 AEN AMOTL2 TNNC1 CSF2 MDM2 APOE TRMT6 PLK1

Column: FEB4-11-3032.nxml--Unnamed_4
Caption: control and CBT‐treated HCT116 cells. Compared to the control, 421 genes were upregulated and **3**  Differential expressed genes in CBT‐treated HCT116 cellsRYBPNSDHLZNF821MIR31HGPITX2SLC25A25
Genes (42): HMGCS1 H2BC15 UBE2S RSRC2 ALOXE3 ANKRD33B FBXW7 DNAJC2 SLC16A14 PGF EHD1 PTTG1 PHLDA3 TAF3 HBEGF SNRPA1 IGFBP6 DDN MT4 TYW1B BBC3 FGF8 NR4A2 H2AC7 SNRNP25 ACTA2 TSPYL2 ARRDC4 TUBB3 UQCC4 MGARP H2BC14 TUBB4A ZNG1E LGALS7B FUBP1 COTL1 EPHA2 SESN1 MYL9 LYAR CLP1

Column: FEB4-11-3032.nxml--Unnamed_5
Caption: control and CBT‐treated HCT116 cells. Compared to the control, 421 genes were upregulated and **3**  Differential expressed genes in CBT‐treated HCT116 cellsRYBPNSDHLZNF821MIR31HGPITX2SLC25A25
Genes (43): LOC102724428 EPC1 OSGIN1 PER1 EFNB1 H3C13 ATOX1 PCF11 LSMEM1 CSF1 FAS FBLL1 SERPINI1 TSGA10 ATAD3B FABP5 CITED1 IER3 SLC25A22 SUSD2 FOSL1 H3C10 KIF20A CDKN3 SLC30A1 ZBTB49 JOSD2 POP1 PIGW HSPB8 TAF7L AURKA PMAIP1 LSM3 NXF1 CEBPD FAM53C CHN1 PER2 NME1 S100A2 IFIT1 TRMT61A

Column: FEB4-11-3032.nxml--Unnamed_6
Caption: control and CBT‐treated HCT116 cells. Compared to the control, 421 genes were upregulated and **3**  Differential expressed genes in CBT‐treated HCT116 cellsRYBPNSDHLZNF821MIR31HGPITX2SLC25A25
Genes (43): RBM38 LAMA3 NAP1L5 SDC1 MYL2 CDC25A KBTBD8 COX7B H2AJ PINX1 CRISPLD2 PAK1IP1 CCDC86 ZNF654 SFPQ RPS19BP1 SCML1 H2AC12 MRPL23 LY6D POLE3 LATS2 AKAP17A OSR2 DKK4 FOXD4L3 LMO7 GEM TRIML2 APOD NR2F2 CLTB MTA2 WNT9A VIM LIMA1 CDKN2D ZNF622 CAVIN1 TIGAR SBDS PSPC1 BUD31

Column: FEB4-11-3032.nxml--Unnamed_7
Caption: control and CBT‐treated HCT116 cells. Compared to the control, 421 genes were upregulated and **3**  Differential expressed genes in CBT‐treated HCT116 cellsRYBPNSDHLZNF821MIR31HGPITX2SLC25A25
Genes (42): PDX1 ZBTB2 DKK1 TCTA LTV1 CCNB1 SRPX2 H1-4 C1orf116 PSMA7 HOXC5 IL32 FLNC IFNA1 CLU CXCR4 TFRC CMYA5 AKR1B10 ING1 PSMD2 HES2 GALR2 RELB DAGLB SNF8 H2AC8 DNAI3 ATP6V0C C19orf73 SCAF4 ELOA TUBA1C MUC2 KTI12 TM4SF19 TGS1 SPP1 PRMT5 TUBA1B IDI1 DEFB1

Column: FEB4-11-3032.nxml--Unnamed_8
Caption: control and CBT‐treated HCT116 cells. Compared to the control, 421 genes were upregulated and **3**  Differential expressed genes in CBT‐treated HCT116 cellsRYBPNSDHLZNF821MIR31HGPITX2SLC25A25
Genes (5): SLC25A25 RYBP NSDHL ZNF821 PITX2
